Gene lists read by software from the paper's tables and supplementary files (Rummagene). Names were converted to human gene symbols, whatever the organism studied; row order is not kept.

Genes (15): ADIPOQ CAMK2N1 CCL20 CHRM4 CLEC4G CSN3 HTN1 KLK1 NKX2-3 PPBP PRB3 SHISA3 SHOX2 TCF21 ZG16B
Column: peerj-05-3566-s021.xlsx-Sheet2-Table_S4_Tissue-specific_gene_comparison_with_Peng_et_al_2014_comparing_with_cynomolgus_macaque_China
Caption: Peng et al. (2014) show nine out of 15 gene expression patterns in concordance (**Table S5**)  Comparison with Peng et al., 2014  Click here for additional data file

Genes (27): ACKR5 ACTB ADRB1 AIF1L CCL28 CD5L CEBPD CLEC2D CLEC4G CTSS DVL1 FCGR2A FOXQ1 GAPDH GBP1 KLK1 LIFR MARCKSL1 MEOX2 MYO7A NKX2-3 PIK3R5 PLCB1 PRH2 SHISA3 TXK YWHAZ
Column: peerj-05-3566-s017.xlsx-Sheet1-Unnamed_1
Caption: from M. fascicularis FASTA sequences obtained from the reads mapping assembly from this study. **Table S1**  Gene validation  Click here for additional data file

Genes (141): AKR7A3 ANKRD9 APLN APOF AQP5 ASCL3 ASS1 CALML3 CAMSAP3 CATSPERZ CCDC160 CCDC78 CD164L2 CFAP184 CHAD CHCHD5 CHML CLDN7 CLDN8 CRB3 CSN3 CST6 CST9L DACT2 DBNDD1 DCAF16 DIRAS1 DMRT2 DMWD ELF3 ELMO3 EPN3 EPPK1 EPS8L2 ESRP2 FAHD2A FAM110C FAM171A2 FBXL16 FBXO2 FJX1 FOLR1 FOXA1 FOXI1 FOXQ1 FXYD2 FZD9 GADD45G GDF5 GJB1 GJB2 GNMT GPR12 HAGHL HES2 HTN1 IRX1 IRX5 IRX6 ISL2 KLC3 KLHDC7A KLK1 KRT14 KRT15 KRT17 KRT5 KRT8 L1TD1 LDHD LINGO4 LRATD1 LRRC26 LRRC37A2 LRRC8E LSMEM2 MACF1 MAGIX MAPK8IP2 MFSD6L MRPL54 MUC1 NANOS1 NEURL2 NRTN OVOL1 PCDHB2 PCDHGA9 PGLYRP1 PKP3 PLD6 PLIN5 PLXNB3 PPP1R14A PRB3 PRR15 PRR15L PRR18 PRR4 PRRG2 RAB25 RAB26 RASD1 RASD2 RASSF10 RBBP8NL REEP6 RHOV RILP S100A14 SCGB3A1 SFN SH2D3A SIX2 SLC25A34 SLC25A47 SLC30A2 SLC7A4 SLITRK5 SOWAHA SOX2 SYNGR3 TEKT2 TH TJP3 TLCD1 TMC4 TMEM125 TMEM184A TMEM42 TMEM54 TMEM61 TRAM1L1 TSTD1 UFSP1 WFIKKN1 YBX2 ZBTB42 ZG16B ZNF750 ZNF883
Column: peerj-05-3566-s020.xlsx-Sheet4-Unnamed_2
Caption: genes. A complete list of tissue-specific genes in their respective tissues are listed in **Table S4**  Tissue-specific genes  Click here for additional data file

Genes (412): ABCB4 ABCC3 ACE ACKR2 ACKR3 ACVRL1 ADAMTS5 ADGRE1 ADGRG6 ADH1B ADIPOQ ADRA2B AFAP1L2 AIF1 AIF1L ALDH2 AMIGO2 ANGPT1 ANGPTL2 ANKRD22 ANKRD37 ANTXR2 ANXA3 AOC3 AP2A2 APBA2 APLNR APOA1 APOL4 ARHGAP23 ARHGAP29 ARHGAP5 ARHGEF28 ARMCX3 AXL B3GNT7 BAMBI BATF2 BCHE BCL2L2 BEX3 BICD1 BMP6 BMPER BTNL9 C1QTNF9 C3 CAMK2A CAMK2N1 CARD6 CASKIN2 CAV2 CAVIN2 CCDC154 CCL17 CCL19 CCL20 CCL22 CCND1 CCR7 CCRL2 CD163 CD244 CD300A CD5 CD5L CD6 CD8B CD93 CDH11 CDH3 CEMIP CEMIP2 CFAP91 CFD CFH CHMP4C CHRM4 CLEC10A CLEC12A CLEC4G CLEC7A CLIC5 CLU COL4A1 COLEC10 COLEC12 CPA1 CPED1 CREG1 CSTL1 CTSC CTSL CX3CL1 CXCL1 CXCL9 CYRIA CYSLTR2 CYYR1 DENND2B DHCR24 DNAJB4 DNASE2B DOCK5 DPT DPY19L1 DSE DSEL DUSP3 EBF3 ECM2 EDAR EDN3 EEIG1 EFEMP1 ENC1 ENDOD1 ENOSF1 EPDR1 EPHA7 EPX ESM1 ESRRG ETS2 EXOC3L1 F2R F2RL2 FAM110B FAM124A FAM13C FAT4 FBLN5 FCER1G FCER2 FCN2 FCN3 FDXR FES FGD5 FHOD1 FIGN FLT1 FMOD FPR1 FRMD4B FRMD5 FSTL4 FZD1 FZD10 G0S2 GADD45A GATA6 GATM GCA GCNT4 GDPD2 GIPC2 GLUL GNG12 GOLM1 GOT1 GPIHBP1 GPR153 GPR88 GRAP HBB HCAR3 HCK HGF HOMER2 HOMER3 HOXA10 HOXA9 HOXC4 HOXD8 HS3ST3A1 HSD17B12 HSPA12B HYAL1 HYAL2 ID1 IFITM10 IGFBP2 IGSF6 IL7R INMT INSR IRX3 ISM1 ITGA1 ITGA11 ITGAD ITGAV ITLN1 JCAD JDP2 KAZALD1 KAZN KBTBD11 KCNH6 KCNJ10 KCNJ12 KCNT1 KIF1C KIF5B KIRREL3 KIT KLHDC8A KLHL3 KLRD1 LAIR2 LAMA4 LIFR LILRA3 LILRA5 LIMCH1 LOX LOXL1 LRP4 LRRC4 LRRC75A LUZP1 LYVE1 MAFB MAGI1 MAGI2 MARCO MATCAP1 MEFV MEOX1 MEOX2 MEST MGARP MGLL MGP MMP16 MMRN2 MNDA MSR1 MT1X MUSK MXRA7 MYCT1 MYLK N4BP3 NAIP NAV3 NEFH NES NGRN NKX2-3 NKX3-2 NOS3 NPR3 NPY1R NPY5R NQO1 NR2F2 NR5A1 NR5A2 NRP1 NTN4 OVCH1 P2RY2 P2RY6 P3H2 PCDH12 PCDH17 PCDH7 PCSK6 PDE2A PDGFRA PDPN PF4 PF4V1 PGAP4 PKDCC PKHD1L1 PLA2G2A PLD1 PLEKHO2 PLK2 PLPP3 PLS3 PNMA3 POSTN PPBP PPP1R3B PPP1R3C PRELP PRKCQ PRR5L PSTPIP2 PTGER1 PTP4A3 PTPRB PTPRH PTPRM PTX3 PYCARD RAB11FIP5 RAPGEF5 RAPH1 RASL11B RASSF9 RCAN3 RENBP RETSAT RFLNB RGS18 RGS2 RHOC RIN2 RNF150 ROCK2 RTN1 S100A8 S100A9 SBSPON SDC3 SDK1 SELE SEMA3D SEMA3F SFRP1 SFRP2 SFRP5 SHISA2 SHISA3 SHOX2 SIGLEC11 SIGLEC15 SIGLEC9 SKAP1 SLAMF9 SLC11A1 SLC26A7 SLC30A1 SLC31A2 SLC40A1 SLC46A1 SLC50A1 SLC8A1 SLC9A5 SLCO1B1 SMIM10 SOSTDC1 SPIC SPRY1 SPRY2 STAR STEAP2 STON1 STON2 SUSD2 SUSD4 SVIP SYT15 SYT7 SYT8 TBKBP1 TBX1 TBX18 TCEAL4 TCEAL9 TCF21 TCF23 TCF7 TCF7L2 TEF TEK TFCP2L1 TFPI THBS1 THEM6 THSD7A TIMD4 TLL1 TLR2 TLR3 TLX1 TM4SF18 TMEM132E TMEM200C TMEM26 TMTC1 TNC TNFSF11 TNNI2 TNS1 TPBG TRHR TSPAN12 TSPAN6 TUBB1 TUBB4A TXK UACA UBXN8 VCAM1 VNN1 WASF3 WNT5A WT1 YES1 ZBTB7C ZDHHC2 ZNF462 ZNF521 ZNF703 ZNF704 ZNF831
Column: peerj-05-3566-s019.xlsx-Spleen_vs_Lymph-Differentially_expressed_genes_in_Spleen_vs_Lymph
Caption: and KLK1 were among the top highest regulated genes for spleen and thymus respectively. **Table S3**  Differentially expressed genes  Click here for additional data file

Paper: PMC5563440
